Paper: PMC12476845
Source: Rummagene, which extracts columns of genes from supplementary tables. Genes are given as human symbols even where the study used another organism, and not in the table's order.

Column: CAM4-14-e71250.nxml-TABLE_2-Gene; CAM4-14-e71250.nxml-TABLE_3-Gene
Genes (8): EGFR, BRAF, RET, ALK, ERBB2, ROS1, MET, KRAS
